Paper: PMC11277295
Gene lists read by software from the paper's tables and supplementary files (Rummagene). Names were converted to human gene symbols, whatever the organism studied; row order is not kept.

Column: ijms-25-07684.nxml-Table_1-Gene_Protein_Symbol
Genes (102): TP53, GCG, LIPN, GLP2R, PPY, TNF, CRP, FTO, PLCB3, AGRP, GLP1R, GOT1, LHCGR, UCP3, PPARG, KCNQ2, KISS1, FOXO1, PCSK1, IL1B, GHRL, NR3C2, NFKB1, GNAL, IFNG, THRA, LRP5, ANK3, CARTPT, CD163, CLOCK, ADRB2, IGFBP1, CSNK1A1, NR3C1, HSD3B1, PCK1, AGT, CD14, IL10, HTR2A, NPY, IL6R, ADRB3, PLCB4, PLIN1, GHSR, FOS, HSD11B1, GPT, CCK, CXCL1, KISS1R, IGF1, CREB1, UCP2, INS, IL18, ARRB1, PLCB2, OR4M1, IL6, CXCL2, LEPR, PLCE1, AVP, ARRB2, HSD11B2, MC3R, MC1R, POMC, ACE2, JAK2, THRB, IL7, CXCL8, NFIL3, NPPB, GNRH1, LEP, CHRNA7, DBP, BMAL1, ADIPOQ, RBP4, TRPC6, IKBKG, CRH, NCOR1, MC4R, H2AX, FBN1, GSK3B, UCP1, GDF15, NR1D1, PLCB1, NOCT, ACE, NR1D2, MC2R, MC5R

Column: ijms-25-07684.nxml-Table_2-Stress_Induced
Genes (16): ADRB3, CXCL8, FOS, NPY, LEP, POMC, ADRB2, MC4R, CCK, ADIPOQ, IGF1, GNRH1, GCG, GHRL, INS, CRH

Column: ijms-25-07684.nxml-Table_2-Unnamed_2
Genes (21): CXCL8, LEP, GCG, ADRB3, FOS, IL6, IGF1, IL1B, CCK, AGT, IL10, CRH, GNRH1, NPY, INS, MC4R, TNF, ADRB2, POMC, AVP, ADIPOQ
